Paper: PMC12893318
Gene lists read by software from the paper's tables and supplementary files (Rummagene). Names were converted to human gene symbols, whatever the organism studied; row order is not kept.

Column: sciadv.aea9832_sm.pdf-9-Receptor
Genes (33): ACKR2, ACKR3, ACKR4, AGTR1, AGTR2, APLNR, C3AR1, C5AR1, CCR6, CCR9, CXCR1, CXCR2, CXCR3, CXCR4, CXCR5, CXCR6, FPR1, FPR2, HCAR2, LPAR6, NAT8, OPRD1, OPRK1, OPRM1, OXER1, P2RY1, P2RY2, P2RY4, P2RY6, PTAFR, SSR2, SSR3, SSR4

Column: sciadv.aea9832_sm.pdf-9-Receptor_1
Genes (30): ACKR2, ACKR3, ACKR4, AGTR1, APLNR, C3AR1, C5AR1, CCR9, CXCR1, CXCR2, CXCR3, CXCR4, CXCR5, CXCR6, FPR1, FPR2, HCAR2, LPAR6, NAT8, OPRD1, OPRK1, OPRM1, OXER1, P2RY1, P2RY2, P2RY4, P2RY6, PTAFR, SSR2, SSR3

Column: sciadv.aea9832_sm.pdf-10-GPER1
Genes (15): GPR15, GPR20, GPR34, GPR35, GPR4, GPR68, GPR87, HCAR1, HCAR3, OXGR1, P2RY10, P2RY14, P2RY8, PTAFR, SSR1
